Paper: PMC10321094 (part 1 of 15)
Gene lists read by software from the paper's tables and supplementary files (Rummagene). Names were converted to human gene symbols, whatever the organism studied; row order is not kept.

Column: final_pnc_supptables_bhad142.xlsx-Table_S6-Unnamed_3; final_pnc_supptables_bhad142.xlsx-Table_S7-Unnamed_1
Caption: HumanHap550 Genotyping BeadChip v1.1, Illumina HumanHap550 Genotyping BeadChip v3, and the Affymetrix AxiomExpress platform (**Supplementary Table 1**)  Click here for additional data file
Genes (74): TSBP1, CLSTN2, NCAM2, ANG, PRDM2, CDH23, TOX2, MGRN1, IGFBP7, S1PR1, KMT5A, ADAMTS14, TECPR2, NRXN1, PRKN, PTPRD, DOK6, ETS1, ABTB3, THEMIS, SPPL3, INSC, UGT3A2, NBEA, PITPNM2, INKA1, FBLN1, NAV2, FAT3, EEF1AKMT1, PDPN, TENM2, NMRAL1, SRGAP3, MBNL2, PCP4, CCN6, CORO7, ACADS, PTPRM, RBM6, RNF123, NUP210L, HYAL3, KCNJ6, CEP162, CPSF6, XPO4, PCDH15, PTPN13, API5, KCNC4, BMP5, FSTL5, CLN8, ZFAND5, FERMT1, ECE1, CDIP1, SNAP91, PTPRQ, MREG, SLC26A3, CLEC16A, CACNA2D3, FNBP1L, PGBD5, CDC45, DNAH14, MAP9, NOTO, MST1R, SCUBE1, EPG5

Column: final_pnc_supptables_bhad142.xlsx-Table_S9-Supplementary_Table_9_SNPs_and_genes_in_leading-edge_set_of_enriched_pathways_q_0_05; final_pnc_supptables_bhad142.xlsx-Table_S10-Supplementary_Table_10_Annotations_for_leading-edge_genes_in_pathways_with_q_0_05
Caption: HumanHap550 Genotyping BeadChip v1.1, Illumina HumanHap550 Genotyping BeadChip v3, and the Affymetrix AxiomExpress platform (**Supplementary Table 1**)  Click here for additional data file
Genes (53): FSHR, LHX1, GATA6, BASP1, TFAP2C, BIK, KIT, NR5A1, LHFPL2, FGF9, SLIT3, DCANP1, ING2, TIFAB, LHCGR, MSH2, HYAL3, BMPR1B, KITLG, GATA4, WNT4, ANKRD7, WT1, EIF2B2, LRP2, WNT7A, KLHL32, UTF1, VEGFA, ROBO2, CHD7, FOXL2, TBX3, INHBA, FOXF2, SOX8, NIPBL, IRX5, SOD1, CCDC182, AKR1C3, GATA3, CDKL2, INHA, SRD5A1, SHH, INHBB, WNT5A, MKKS, DNAAF11, SLIT2, CSDE1, DMRT1

Column: final_pnc_supptables_bhad142.xlsx-Table_S12-Supplementary_Table_12_Leading_edge_genes_of_enriched_brain-related_gene_sets_q_0_05_and_associated_SNPs
Caption: HumanHap550 Genotyping BeadChip v1.1, Illumina HumanHap550 Genotyping BeadChip v3, and the Affymetrix AxiomExpress platform (**Supplementary Table 1**)  Click here for additional data file
Genes (71): HEXB, SCN3A, JMJD1C, SALL4, LMNB1, INPP5E, SLC52A3, EDN3, MKKS, PIGO, ARL3, SNAI2, CREBBP, GBE1, CISD2, ATXN3, FOXF1, CHCHD2, IL12RB1, SCN9A, TNFSF15, ECE1, BDNF, DNAJC13, LRRK2, BRCA2, MKS1, MYO1H, POU2AF1, VPS13C, SEMA3C, KITLG, WFS1, CEP120, ARSA, MITF, SEMA3D, ERCC4, RFWD3, LEP, TMEM237, TMEM67, FANCL, PIBF1, TCF4, CSPP1, RET, FANCC, GABBR2, CAV1, KIFBP, CYB561, KIAA0586, NR4A2, DDX59, CC2D2A, DBH, KATNIP, PSAP, FANCF, CEP104, SETBP1, IL12A, BRIP1, SNCA, ACTG2, PIGN, ARMC9, KIT, ZNF423, KRAS

Column: final_pnc_supptables_bhad142.xlsx-Table_S13-Supplementary_Table_13_Annotations_for_leading-edge_genes_in_brain-related_gene_sets_with_q_0_05
Caption: HumanHap550 Genotyping BeadChip v1.1, Illumina HumanHap550 Genotyping BeadChip v3, and the Affymetrix AxiomExpress platform (**Supplementary Table 1**)  Click here for additional data file
Genes (141): KRAS, KATNIP, INPP5E, SCN9A, ECE1, KIAA0586, FOXF1, IL12A, SYT1, NUP62, DYSF, CISD2, PSAP, TSEN15, IBA57, SLC12A5, JMJD1C, FLNC, ASXL3, SETBP1, ARL3, CAMK2A, MPZ, FGF12, FANCC, SYNJ1, PHGDH, HEXB, SNX14, IRF2BPL, OPA1, HYCC1, FANCF, LMNB1, KITLG, MAGEL2, AP4B1, CTNNA2, PIBF1, GABBR2, CC2D2A, SALL4, GBE1, PLAA, ALDH18A1, DDX59, ARMC9, CYB561, PIGO, TMEM107, OTUD6B, FARS2, GBA2, POU2AF1, TMEM237, CREBBP, RFWD3, PLEC, HSD17B4, BRCA2, KIFBP, DHX30, MKKS, KIT, NEB, WFS1, HINT1, LNPK, CHCHD2, GDAP1, TUBB3, ATXN2, ERBB4, CEP104, EMC1, MAPT, SNCA, FA2H, PIEZO2, SLC52A3, CSPP1, TNFSF15, CAV1, TCF4, BRIP1, ZNF423, NEUROD2, REPS1, HACE1, MEF2C, FANCL, DNM1, MAST1, STUB1, VAC14, RET, SCN3A, DNAJC6, ATXN3, SNAI2, RHOBTB2, LEP, AP4S1, ARSA, ACTG2, MKS1, ERCC4, CACNA1E, BDNF, TRAPPC11, NR4A2, MYO1H, ADSS1, LAMA2, TRIM2, KCNQ2, PIGN, SEMA3C, CTBP1, EPM2A, KIF1A, TBC1D23, SEMA3D, LARGE1, TMEM67, SERAC1, IL12RB1, DNAJC13, GABRB2, ATP8A2, DBH, CEP120, SLC39A8, AIMP1, GMPPB, MITF, LRRK2, WDR45B, EDN3, VPS13C, MYOT

Column: final_pnc_supptables_bhad142.xlsx-Table_S14-Unnamed_2
Caption: HumanHap550 Genotyping BeadChip v1.1, Illumina HumanHap550 Genotyping BeadChip v3, and the Affymetrix AxiomExpress platform (**Supplementary Table 1**)  Click here for additional data file
Genes (502): HSPB8, PDE10A, EXOSC3, SAMHD1, GLG1, DNAJC19, CNBP, FBXO7, FGF12, DMRTA2, GABRD, ALX3, SAMD12, KCNC3, KCNJ10, PSEN2, SLC24A5, PTCH2, ALAD, ERLIN1, MYH7, HMGCL, FANCE, TMTC3, RAB23, GABRB1, GALT, TLK2, ERLIN2, ABCG5, RNASEH1, GABRB3, TP53, GNAL, KDM1A, COL3A1, GNAS, KIF1A, EZH2, ARID1B, TACO1, MTMR2, GCLC, OTOF, VRK1, DCX, CLP1, DLD, ZNF711, SELENOI, TRH, NME1, UBB, LONP1, KCNQ2, NOTCH3, RRM1, ALDH18A1, RAC1, TREM2, STIM1, COMT, TYMP, TMEM231, LMNB1, TBL2, ASCC1, SOX3, L2HGDH, PRNP, CPT1C, MC4R, NAXE, TGFB1, CA2, ZMYND15, AKAP9, BCOR, ARHGEF9, BRAF, TRAPPC9, DLL1, DOCK7, ARSI, MYT1L, SLC52A3, TXN2, CDH23, BUB1B, POLG, TPM2, GBA1, NOP56, HGSNAT, LRP4, KLC2, SLC22A17, ETHE1, ECM1, RPIA, PPP2R2B, OPALIN, KLK6, EDN1, NGLY1, TMEM130, CEP41, SLC19A3, SRPX2, MYO1H, ATL3, IFITM1, BLTP1, STX16, FTL, DNM2, CSNK1D, NEK1, SLC16A1, GTF2IRD1, TBCK, ALS2, HEXA, RELA, STUB1, STMN1, AIP, MBTPS2, COQ2, ERBB2, GALC, PSEN1, SACS, NAGA, IL2RG, PCSK1, DACT1, CRYAB, CSPP1, TUBB2B, MAN2B1, SLC5A5, TGIF1, PEX6, TSEN34, MEGF10, PSMB3, PAK1, SCYL1, ADGRG1, GLUL, NTNG1, CIT, PLCB1, SDHAF2, MAG, ATP1A2, DDHD1, AKT3, MOCS1, B9D1, COQ8A, TBP, SMCHD1, TENM4, NHLRC1, SC5D, GCDH, TLE1, PLP1, HYOU1, TPP1, SLC25A22, GRN, GABRB2, CPT1A, ASPM, EXT1, CRLF3, BAZ1B, GPX4, EPHB4, HSPB1, PEX16, SATB2, ANOS1, NDUFS2, APC, RAD51, PIGA, ANKRD11, CTSC, CHEK2, KCTD7, ERCC8, ANO3, GM2A, MAPT, KRAS, TLL1, GLRB, CHST8, KLHL9, POLG2, RAI1, SMARCB1, NDUFS4, RPGRIP1L, EIF2B4, SLC6A1, EIF3F, IL10, PLEC, CAMTA1, ABAT, KCNAB2, ESCO2, TBX15, NPM1, FMR1, ACADL, PIK3R2, FANCM, KMT2E, TIMM50, MKKS, LMNA, GJB1, MRE11, PIK3C2A, GPHN, TGFB2, VPS13A, SETX, CEP104, HRAS, CHST14, ADAMTSL1, FKTN, FXN, DKK1, DDOST, AFF2, COLQ, HEXB, ST3GAL5, SDHD, SORCS3, MBP, TBC1D24, PTCH1, BCS1L, CNR1, EP300, TYROBP, PEX1, ATXN3, MKRN3, NR4A2, POR, PRUNE1, RPE65, PDGFD, DOCK8, GLRX5, MORC2, SDHA, AHCY, SMARCA2, NSD1, GCH1, CACNA1G, TSHZ2, CNTN2, PRX, HSPD1, RANBP2, MPLKIP, CD53, GLE1, EYA1, HTRA1, ACAN, DAXX, PMP22, UCHL1, VPS37A, ARL6IP1, ATXN2, PHGDH, MPL, HECW2, CHCHD10, VAPB, ACADM, PIGN, GFPT1, STK32B, WDR81, SLC2A1, SCN2A, CFI, IDUA, CDKN1A, COL11A1, CACNB4, SLC6A8, WASHC5, PSMB8, PANK2, SON, AIMP1, AK9, XRN2, ETNPPL, GTF2E2, GLB1, VCP, GLI2, PMS1, SYP, MECP2, BMP4, ATP6V1E1, OFD1, ANK3, CYBB, HSPA9, NFIA, WDR45, SNRPN, ERCC6, MAP1A, HMBS, AARS2, ATP7B, KAT6B, PEX19, CIZ1, COG5, LYRM7, CFL2, NPC1, LRP2, CCT5, SIGMAR1, CPT2, HADH, ATP1A1, PCDH19, B4GAT1, SETD2, VANGL2, ATRNL1, VAX1, FA2H, SOX2, ADCY6, CACNA1H, IVD, OPHN1, ENG, ATXN1, TUBB3, SEMA3A, DAB1, PDCD10, CHD2, SH3TC2, VAC14, COL5A2, COL2A1, CACNA1A, KIF5A, SYNJ1, NPHP1, ADAR, ELP2, L1CAM, BDNF, GRIN2A, PVALB, CWF19L1, CLPP, JPH1, TOR1A, DYRK1A, GRIN1, NGF, SCN1A, SHISA8, GATA3, MEF2C, ESF1, FAH, CLCN7, MED17, DGCR2, SLC25A46, RNASEH2B, FREM1, NEFL, NMU, COL4A1, ISCA2, ATRX, PGM3, ATL1, BSCL2, FGFR3, MPV17, MAPRE2, NLGN4X, DOCK6, APP, PARK7, TGFBR1, PDE8B, TMEM106B, RB1, ATP6AP2, ZFYVE26, HPGD, TRAF7, HINT1, ATG5, SLITRK1, RFXANK, DCAF17, ITPR1, SPG11, CPA6, SLC12A6, ARID2, SLC25A1, POSTN, MYOT, INPP5E, PDGFB, ABCD4, MPZ, DEPDC5, ELOVL4, SOX10, PNPLA2, ATR, BRAT1, GBA2, SPARC, CYP27A1, POLD1, DMPK, SEMA3E, SH2B1, TPP2, RELN, UNC80, HCRT, POLR3A, WHRN, MAOA, ABCC6, HPCAL1, RNF170, NAA10, SLC12A5, TSC1, HYLS1, VHL, GLI3, PNKD, MLC1, POMT2, FAT4, PTEN, ATN1, HACE1, NAGS, SLC7A7, CUL4B, SLC12A2, ABCA1, VSX1, DNAJB6, WDR4, GAMT, AHI1, GPR88, MED12, SCN11A, PIEZO2, YWHAH, GH1, PPP1R1C, NUP62, YY1AP1, SUMF1, TSEN54, NF1, HLA-DRB1, PER2, NF2

Column: final_pnc_supptables_bhad142.xlsx-Table_S14-Unnamed_3
Caption: HumanHap550 Genotyping BeadChip v1.1, Illumina HumanHap550 Genotyping BeadChip v3, and the Affymetrix AxiomExpress platform (**Supplementary Table 1**)  Click here for additional data file
Genes (499): RAD51C, TUBB, NEU1, SPG7, MTTP, GJC2, NDUFA13, NR4A2, MCPH1, PTCH1, GLI3, BMP2, COQ2, MRE11, SNRPN, DCHS1, ACAT1, POLR3A, PRNP, DKK1, OFD1, POMK, ACAD9, SURF1, GHR, TMEM106B, LRP4, LAMA2, FOXG1, KRAS, POMT2, ACSL4, NHLRC1, PRLR, COL4A1, MFN2, KCNN2, NUP62, NFIA, TBX15, ACSF3, EXOSC9, CACNA1G, MVP, GCDH, ZBTB24, NAA10, NKX2-1, PNPO, FAF1, APC, CDKN1A, COL4A2, CHRNB1, BAZ1B, CHCHD10, NPC2, PLK2, PDGFRB, CREBBP, TMEM67, SACS, HNRNPA1, EIF3F, ARFGEF2, SLC31A2, RRM2B, ERCC2, FLI1, GABRG2, CLN3, SPG21, DNAJC19, PCDH19, SLC19A3, PDSS2, EIF2AK3, GLB1, LAMP5, PAK1, KCNQ2, NBAS, ADAR, DNAJC6, GNAS, GPHN, ADCY8, MAX, PROKR2, CDKN1C, GBA2, ITGAX, DAB1, RPH3AL, DYSF, PAX6, MYO9A, SYT2, PCDH15, PDGFRA, CNTNAP2, TUBB2A, IL10, NSD1, IGHMBP2, COL1A1, VCP, APOE, ASXL1, GPI, NGLY1, GIGYF2, PRX, NPRL3, KYNU, STMN1, MMADHC, CLN6, ATXN1, CUL4B, DLGAP1, KCTD7, TTLL7, SOX11, CACNG2, MBD5, COQ8A, MMACHC, KMT2B, SLC12A6, GATAD2B, SDHAF1, KIF5A, EIF2B3, TPM2, MLC1, ZEB2, GBA1, SLCO2A1, ATP6V1A, RBFOX1, CLIP2, LIAS, LMNA, ABCC8, MARS2, TMEM216, DCTN1, PLEKHG4, PRUNE1, IFIH1, FBXO7, TGFB2, GTF2H5, JPH1, CRYAB, DGCR2, SEMA3A, OPHN1, IL1RAPL2, CSPP1, ALG14, TGFB3, ERCC6, SCN1B, GABRB3, TBC1D24, SOX9, ARSA, CDKN1B, SLC12A4, WDR81, GAN, CEP290, ATP1A3, FA2H, SMG9, PIGN, MAPT, RNF168, ATG5, PAK3, MOCS2, TBP, MMAA, VEGFC, PIGL, LIMK1, LGI1, CHD2, SETX, PEX16, PAK1IP1, NEFH, ATG12, GJB1, ELN, TWNK, KIAA0586, WFS1, BLTP1, CYP11A1, PNP, POMC, CARS2, PSMD12, ATL1, PMP22, ESF1, SDHA, POLE, ANKRD11, KCNC3, TSC2, SLC12A2, PRPS1, RYR1, CHN1, DEPDC5, B4GALT5, ALX3, DSTN, KLC2, MYO5A, SDK2, SEC24C, CACNA1B, SHANK3, ABCD1, KIF1A, KIF21B, FGFR1, GLI2, WNK1, NT5C2, VHL, PTCH2, CCDC88A, MVK, RAD51, NGF, EXT2, GK, HINT1, PDCD10, TGFB1, DNA2, MYD88, HEXA, DHFR, SAMHD1, MECP2, HSPD1, GFAP, SOX10, DPM3, NOTCH3, ACVRL1, KEAP1, SNTG2, ERMN, ENG, NSMCE2, DYRK1A, SPTBN4, PC, HGSNAT, IKBKG, ELOVL4, HRAS, VAPB, CCM2, LAMB2, SDHD, FLRT1, CDKL5, SON, PAFAH1B1, MTMR2, KIF14, EHMT1, TREM2, ZSWIM6, STUB1, LEMD3, MTOR, HEPACAM, GSS, ST3GAL5, RFT1, CYP2R1, DYNC1H1, EPHB4, SIX1, NKX6-2, AHI1, CENPE, SH3TC2, SEMA6A, MAPK10, NOP56, SKI, PEX10, THAP1, SMARCAL1, SLC6A1, KCTD17, HEXB, RB1, IQSEC2, SLC18A2, SIN3A, PANK2, BRAF, TMCO1, SLC7A11, ACOX1, RAB23, CEP104, PRKAR1A, SIGMAR1, BORCS7, GABRD, SLC25A22, COASY, PTEN, PLP1, COL3A1, HS3ST4, ATN1, STIM1, EPM2A, TREX1, CLCN7, CCNF, RELN, IL12A, NUP133, SLC2A1, EMX2, PSEN2, KCNMA1, NADK2, HERC2, DOCK3, PLCB4, TAF1, FLVCR1, COL12A1, PDHX, MYF6, NTNG2, CIITA, GNE, PRKAR1B, PRDM8, KCNJ10, SYNJ1, GNB4, GDAP1, LETM1, INF2, MTR, PCSK1, SIK1, STX16, GABRG1, CD59, LDLRAP1, CPOX, TARDBP, KLHL9, COG4, CPA6, LRRC7, CCDC88C, MPZ, KATNB1, ATP13A2, PICALM, RPGRIP1, FUZ, RNASEH2B, HESX1, GATM, GM2A, SOX2, HPGD, MTPAP, SMARCA2, TOX, DGCR6, SUCLA2, PHGDH, FGFRL1, GNA11, CHD3, ALDH18A1, TBCE, GNPTAB, BDNF, TOR1A, HADHA, AP4S1, IGFBP5, POMT1, SPTBN2, RYBP, CHEK2, MAG, MKKS, KCNE3, GABRB2, CDH23, ADGRG1, BBS1, EXOSC3, TTC19, NNT, COX7B, CYP7B1, SOX3, CDKN2A, ERLIN1, CACNA1A, ATRX, ASPNAT, MEN1, SIL1, VAV3, IFRD1, SLC12A1, OTOF, HTT, TRPC3, SLC25A24, GCH1, TACO1, EGR2, EDN3, PLA2G6, MKRN3, CFH, HES1, TUBB3, TIMM8A, CSNK1D, B9D1, AGRN, SAMD12, NF2, NDUFB8, VPS13B, SLC25A15, FGFR3, LYRM7, TSC1, FOXP2, CSTB, DPYSL3, L1CAM, TYMP, PPP2R2B, SYPL1, RBM28, GAA, NPHP3, SERPING1, ERCC8, UBA5, MOG, PRRT2, PSMB3, SOX5, HTRA1, CNBP, GBE1, ATP6V1E1, ATP7B, HLA-DRB1, ITIH5, NRAS, SLC9A6, SDHB, COX20, TGFBR2, HCRT, ABHD5, POLG2, GABBR2, TMEM260, PMS1, AIP, CA7, SELENOI, TPM3, NPHP1, C5, INSR

Column: final_pnc_supptables_bhad142.xlsx-Table_S14-Unnamed_4
Caption: HumanHap550 Genotyping BeadChip v1.1, Illumina HumanHap550 Genotyping BeadChip v3, and the Affymetrix AxiomExpress platform (**Supplementary Table 1**)  Click here for additional data file
Genes (497): MSTO1, SYPL2, TGFBR3, STX16, POMK, CLPB, MTMR11, CAMTA1, SDHAF2, PEX16, PIGH, MRE11, ATG5, COL4A1, ATP6V1D, NPRL2, HMBS, AFF2, VDAC3, ARHGEF10, CARS2, TSEN54, ERCC8, SUFU, TOMM40, GABRB2, COG2, PRRC2B, TOR1A, GOSR2, SOX5, NDUFB11, LRP5, CPLX1, TBK1, ITPR1, MAPT, B2M, ELOVL4, ATXN2, ATRX, KCNQ3, CLN8, USH1C, DSP, DYSF, HINT1, MPV17, POLG2, NR4A2, LAMB2, APOLD1, LRP4, POMC, MYH3, MYCN, TPM3, ATP13A2, SDHB, CTNNB1, BAZ1B, EDN3, SMARCA2, SETD2, KCNJ11, FLII, COG6, SLC12A6, MLXIPL, SLC30A10, DOCK3, GRM5, SDHD, NPC1, IL10, LHX1, VSNL1, FKTN, HNRNPA2B1, TBCK, MEN1, SAMD12, SDHC, YARS1, AP1S2, TFG, MICAL1, DCHS1, ARL6IP1, KRIT1, DHCR7, KCNAB2, JAK3, SMYD1, GBA1, CLN3, AP4E1, FAH, AK9, MCM8, TREX1, TGFB3, TMEM67, SASS6, MKKS, PSMD12, LIMK1, PLEKHG5, BPTF, RNASEH2B, NEK1, SNIP1, SCN2A, SLC6A8, COL4A2, LAMB1, SNCAIP, SPTLC2, EEF2, L2HGDH, TNFRSF11A, KY, ZEB2, EIF2B2, CCDC88C, PANK2, NHLRC1, EPRS1, ARVCF, PRKAR1A, CACNA1B, ATP7B, PIK3CA, SLC12A2, ENTPD1, DOCK6, ASXL1, WNT7A, SACS, GM2A, TCTN3, NDUFB8, SOX3, TCEAL4, SYT2, ACAT1, CCDC174, SCP2, DLAT, YME1L1, SOX9, GNAL, IL12A, SLC25A4, HEPACAM, CRADD, TUBB4A, KCNQ2, TLK2, MKRN3, FOXG1, AMER2, VRK1, DYNC2LI1, NGF, CEP57, NDUFA13, PRNP, GLI3, NES, MFN2, ZMPSTE24, COX20, HADHB, SNAP25, CUL4B, CDKN2A, GPSM2, PLP1, TUBG1, SPR, KCTD7, RFX5, PNKD, PTEN, CCM2, SERPINE2, WDR11, FLI1, PEX7, SOX10, SPATA7, PDGFRB, CNPY3, CACNB4, ALDH18A1, GABRD, RYR3, CKAP2L, TGFB1, GPI, APP, GHR, MASP1, TP53, MYO9A, RNASEH2A, KIF1B, CHCHD2, AIP, ATL3, ATXN1, TK2, KIF1A, GTF2IRD1, VHL, PROKR2, EDNRB, ATP1A2, LYST, APOE, PLA2G6, ATP6V0A2, NSD1, ALG2, USP18, ZSWIM6, SEMA6A, PPP2CA, PER3, CACNA1G, PRKAR1B, INPP5E, DNAJC6, PIGN, GRHL3, PLCB4, PEX10, IDS, GPHN, ATP6AP2, PHEX, SH3TC2, POMT2, MLH1, STUB1, GJA1, LEMD3, KMT2A, TCIRG1, SLC13A5, SETX, GRIP1, DPP6, AKT2, DCC, XIAP, HEXB, ATP6V1A, APC, SDHAF1, THAP1, COLQ, ERBB3, GLRX5, LMNB1, CSTB, OCRL, CYP7B1, DDHD1, PNPLA6, RELA, NEFH, AGRN, GATM, TGFBR1, CHMP2B, RRM2B, HPCA, KIZ, CFH, CEP104, AUTS2, L1CAM, OLR1, SMAD4, FLCN, GFM1, GABRG2, SLITRK1, SLC39A4, SEMA3A, SRCAP, TRPC3, ACP5, CYC1, TXN2, TMEM106B, OMG, TGFB2, TRHDE, KIAA0586, CDKN1C, GBA2, TBL1XR1, ERCC6, TACO1, USP8, CTSH, CDKN2C, MPZ, TMEM144, ALG11, POLG, TWNK, RFT1, ST8SIA2, BCL11A, LDB3, KRAS, PMS1, SELENOI, TDP2, OPHN1, ASAH1, PCDH19, FIG4, MED25, COL5A1, KIF1C, MPLKIP, HCRT, ASPNAT, KCNMA1, SCO2, NPHP1, TSHR, ABCA1, NAXE, PCSK9, GJA5, PSMB3, UBA5, CDKN2B, SUOX, SIGMAR1, DPYD, ATCAY, ENG, ADAR, CNTN2, B4GALNT1, DICER1, TARDBP, CCDC141, CCT5, NUP107, EGR2, TF, AIFM1, RNF157, SKI, GABRB3, TPP2, FXN, PHACTR1, TBC1D20, CCNF, STIM1, NGLY1, HEXA, PCSK1, MATR3, PHGDH, TUBB3, IL2RG, PSAP, VPS11, CEP290, IGHMBP2, CACNA1A, PRKRA, PEX6, EHMT1, MYH7, ARSJ, PIGG, NFIA, HARS1, SLC6A1, PLAA, WDR45, DAG1, TMEM231, ST3GAL5, SCYL1, PLCB1, GMPPA, PEX1, WDR62, TYROBP, PLCXD3, NF1, TLE1, CAMK2A, KIT, JPH1, SOX2, XPR1, CSPP1, BMP4, DLC1, CNTNAP1, TSC2, RAI1, AARS1, RPGRIP1, ZNF335, UGT8, ABCD1, PDGFB, ARSA, RAF1, GMPPB, MOG, EPM2A, AQP4, NAA10, ATXN7, TREM2, DNMT1, FGFR3, SLC16A1, SLC25A22, TIMM8A, NUDCD3, TMEM216, ERMARD, DACT1, SYNJ1, WNK1, PLK2, GNAI3, CDH23, KCND3, MDM2, IFIH1, KAT6B, ERLIN2, PCCA, KCNA1, DYRK1A, MAPK10, WDR81, FGFR2, LRSAM1, GJB1, TM2D3, HLA-DRB1, IL12RB1, COASY, CLN6, HESX1, TPM2, EXT1, SCN8A, PRRX1, VCP, KIF5A, KLC2, COX10, SLC20A2, CC2D2A, SMO, HYCC1, IL17RD, GNAS, SGCE, ZNF703, FREM2, CDKN1B, KANSL1, MAG, SHANK3, STXBP1, UBA1, PPT1, FH, LAMA2, POMGNT1, AHI1, SZT2, CDKN1A, SLC6A9, DNAJC5, GABRA1, COQ2

Column: final_pnc_supptables_bhad142.xlsx-Table_S14-Unnamed_5
Caption: HumanHap550 Genotyping BeadChip v1.1, Illumina HumanHap550 Genotyping BeadChip v3, and the Affymetrix AxiomExpress platform (**Supplementary Table 1**)  Click here for additional data file
Genes (488): CCDC88C, WDR26, FA2H, ACVRL1, EPRS1, ABCB7, NONO, BICD2, CDKN1B, AP4E1, MARS2, SNCA, CISD1, SLC25A15, SOD1, ZNF592, RNASEH2B, LIMK1, CBS, POLR3A, ZMYND11, NDUFAF3, HCRTR2, GABRG2, GPR149, FLII, CDKN1C, JRK, TPI1, ALDH18A1, MKI67, TPM3, PRRT2, COL11A1, EXT2, TSEN2, TPK1, GDF5, HEXA, USP18, TMEM216, GNAS, FGFRL1, CCDC47, PPARGC1A, TNIK, CERKL, ASXL1, POMT2, CPT1A, SMN1, HSPB1, HESX1, SLC39A14, ANK3, MOG, KARS1, LGI1, CDKN2A, FLI1, CACNA1D, PEX1, TPM2, IL10, HSD17B4, CCDC174, GBA1, GABRA1, BRAT1, SLC18A2, SETX, WHRN, GNAI3, EPG5, EIF2B1, SOX10, ERCC2, SLC22A17, FIG4, IL1RAPL1, CDKN2C, RAB23, RGS12, EFNA5, PSEN1, FLNA, GABRD, RFXAP, KLC2, FGFR3, KCTD17, KIT, ACYP1, TBX3, SMG9, HYLS1, PCCB, VMA21, CCNF, CHCHD10, WFS1, FGF8, MASP1, KCNA1, PLEKHO1, ALG2, NEFH, NUP133, COG2, CDKL5, FGFR1, DNMT3A, HSPG2, CPLANE1, BMP2, TF, ASPNAT, CDCA7, UBE3A, HARS1, DNAJC19, SAMD8, NDE1, HTT, POMK, GABRB2, KIF2A, MKS1, HERC1, RAI1, TGFB2, EHMT1, PIGN, NOL3, DCTN1, VPS45, DYRK1A, GIGYF2, PRICKLE1, GM2A, ARHGEF9, TREX1, DPYD, PRDM8, ITPR1, AEBP2, PIGH, DGCR8, FLVCR1, MLH1, ACTA2, BSCL2, MPDZ, DNAJC6, FMR1, TYROBP, GABRB3, GRAMD2B, RTN2, ACTG1, DNM1L, TIMM8A, TBP, DLAT, RAB7A, ZBTB16, TGFBR1, MEN1, MAG, MLXIPL, ATXN1, SCN9A, PLD1, WNK1, KY, VLDLR, FUS, FBLN5, CDKN1A, INPP5E, SLC25A22, NDST1, EP300, WDR81, KIAA1217, HPCA, ABCA7, COL13A1, PIP4K2A, PNPT1, L2HGDH, SLC33A1, PCSK1, UBA5, TWNK, DNAJC12, VHL, COQ2, NME7, CCDC141, NDUFB8, CILK1, DES, OLIG2, SETBP1, COX15, SOX5, ENG, TUBB, MPZ, PRKCG, SLC52A2, HMBS, ACER3, UCP2, RANBP2, PARK7, PACS1, TM4SF1, ALS2, ABAT, TARDBP, KCNC3, SPG11, TMEM127, ZNHIT3, IBA57, WASHC5, CTSH, GJC2, MPLKIP, THAP1, NR4A2, GMPPB, MAP1B, SDHB, TGFBR2, CEP104, BCL11B, AIFM1, AGRN, GDAP1, APC, MICU1, SH2B1, ADAR, TGFB3, GBA2, SPTLC1, EDNRB, ARVCF, SDHA, GRM1, FAM111A, CNBP, CUL4B, GDF9, PPP2R2B, MTRR, CLN8, LRP5, KIF14, FCGR3A, SLC25A4, PMS1, NODAL, TSC2, PDGFRB, MYH11, MPV17, LRIG2, PON2, MKRN3, CA2, NDUFA13, SMARCB1, SCN1A, SLC26A4, CACNA1E, PSAP, CHRNB1, TMEM106B, TACO1, MYO5A, NUP62, MKKS, MYD88, BBS1, SLC20A2, FKTN, ABCC8, TBX19, PANK2, TTBK2, MTMR2, RNASEH2A, GCH1, EPM2A, TMEM67, RELA, B9D2, HK1, COX20, DPAGT1, CC2D1A, SH3TC2, APP, PLP1, CDKN2B, SLC9A6, AP4M1, GTF2H5, SLC17A5, ERF, VAX1, R3HDM2, ANGPTL6, ITM2B, GCDH, IFITM10, HCRT, ALDH5A1, CACNA1B, CDK5RAP2, GATAD2B, SLC6A8, KRAS, PRNP, BDP1, POU2AF1, GPHN, PRKAR1B, SLC12A5, DCAF8, KIF1C, USP8, NFKB2, ATXN2, SLC45A1, SACS, FKRP, SCO2, COL4A2, PDCD10, TSC1, POLG, DNAJC13, TCIRG1, EXT1, KISS1R, CDH9, IL12A, PEX13, LAMA2, TRAPPC11, CYP7B1, PRRC2B, H2BC15, SYN1, SLC12A6, PHACTR1, SOX9, SHANK3, TOR1A, AARS1, POLR1D, POMGNT1, EXPH5, TK2, TMEM138, RAC1, KIAA0753, VCP, DNAL4, SCP2, SDHAF1, TUBGCP6, JPH3, TNFRSF11A, GNE, EIF2B5, KCTD7, HFE, RAB11B, ARF1, VIPR2, COL6A1, CCT5, KIF5A, TUBB3, EIF3F, TCTN3, SNAP25, GBE1, MRE11, PNKP, GPR161, ATP1B1, ARSB, DHDDS, IL17RD, TBCE, PHGDH, KLHL9, SIN3A, MCOLN1, ATP13A2, NEFL, HIRA, GJA1, CPOX, LIFR, PODXL, ATP6AP2, SHROOM4, SOX11, P2RY11, WDR11, AZIN1, KLHL41, TET2, TBCK, MFSD2A, GCLC, PABPC1, CLMN, DNMT1, MYF6, SLC12A7, GRIP1, CLPB, TAF1, POMC, SOX3, GAD1, KANSL1, SDHD, CYP27A1, JPT1, MAPT, ERCC8, ERCC6, LDLR, FGB, ATP6V1A, PKD1, FARS2, SPTLC2, NPHP1, DFFA, IFIH1, BCR, LDB3, AHDC1, ARSA, LRRC38, PEX2, CACNA1A, VPS11, RAPGEF4, SOX2, POU3F4, SUCLA2, FGF14, HAAO, FLCN, TUBA1A, BMP4, SNRPB, SLC4A1, CDH23, NPRL3, BORCS7, CTSF, TFG, CLN5, MYRF, CSNK1D, MFN2, RET, COX7B, EEF2, CSPP1, PEX10, TCF4, SDHAF2, SLC16A2, MAK

Column: final_pnc_supptables_bhad142.xlsx-Table_S14-Unnamed_6
Caption: HumanHap550 Genotyping BeadChip v1.1, Illumina HumanHap550 Genotyping BeadChip v3, and the Affymetrix AxiomExpress platform (**Supplementary Table 1**)  Click here for additional data file
Genes (467): KCNQ2, TXN2, RGS4, NR4A2, PLP1, SMARCA4, GJB2, PDGFRB, TUBB4A, SLC39A14, BIN1, XRCC1, SLC6A9, ARVCF, GNAI3, PPP2CA, PSEN1, POLR1D, TBC1D23, AKT2, SLC22A5, ZSWIM6, JAK2, TMEM255A, ZFYVE26, SYNPR, TMEM67, AARS1, BTF3L4, RAB11B, FLCN, MRE11, CHD7, ADGRG1, CCDC141, SLC52A3, SEMA6A, PLEKHG5, RAB7A, CIB2, CHCHD10, TRIP4, WNT1, LRP4, CACNA1E, LARGE1, NPHP1, GDNF, CTSH, BAZ1B, SDHB, ABHD2, PIGN, KATNIP, SLC29A3, FLII, CDKL5, ASPNAT, PDE11A, MLH1, EPG5, SIK1, PRNP, TGFBR3, COL24A1, RRM2B, NAGA, ABCA1, EPCAM, ATP6V1A, JMJD1C, HEXB, STAR, PGAP1, NF1, PLAA, NEK1, MAPK10, CLN8, EFR3B, CERT1, ADAMTS2, APP, NPHP3, VPS11, NME7, KRT8, TGFB3, TNFRSF11A, IL12RB1, SFXN4, RNASEH2B, TACO1, NANS, CYP2U1, RSPO2, RPGRIP1, SLC12A6, NDUFA13, MFSD2A, AMPD2, MAX, PORCN, LRP5, GABRB3, CYP27A1, CDK5RAP2, HMBS, PRDM8, EIF2B1, NDUFAF6, SON, CREBBP, FKTN, POMT2, CACNA1A, FGFR1, NDUFB11, CNTNAP1, CEP104, SLC9A6, DPM1, EARS2, CTSD, ERCC3, PLEKHO1, MPZ, KCND3, GTF2H5, ANXA1, TCIRG1, BSCL2, ATXN2, L2HGDH, CNNM2, PIGL, XIAP, TSC2, MKS1, TUBB3, TOP2A, ACOT11, SOX9, SLC18A2, MFN2, NF2, NTN1, GRIN1, CDKN2C, KCNC3, GDAP1, AGL, NONO, SHISA9, ALDH18A1, CAMTA1, REEP2, GJC2, CACNA1B, CLIP2, PPT1, PHYH, SLC12A7, TIPRL, ANGPTL6, CAVIN1, GLE1, PTPN22, SETX, UCHL1, SORL1, PRDX1, COG2, TMEM106B, RELA, TYROBP, PSAP, PTPRN, HADHA, STIM1, ANKRD50, COL6A3, DPAGT1, NEFH, KLHL41, SOX5, DKK1, SLC16A2, SACS, UGT8, MECP2, TRAPPC11, MOG, ATP13A2, HNRNPA1, DYRK1A, TGFBR2, DAXX, DDHD2, TK2, KIAA0586, IFIH1, IL12A, KIAA0753, PDHA1, HSD17B6, NDUFB8, ZFHX2, UBE2A, KRIT1, P2RY11, ROBO1, ALS2, THAP1, HSPB8, RNF216, RNF43, CDKN1C, SCARB2, AGT, CHD2, TDP1, PANK2, PRKAR1A, GMPPB, VLDLR, EHMT1, EBP, MAG, TET2, CADPS, PABPC1, CTU2, ATXN7, SH3TC2, TMEM127, MYO9A, MARS2, SMARCB1, PUF60, UBE3A, TPP2, TAF1, DEPDC5, MLC1, DNAL4, GLI2, MYD88, FH, CUX2, COL5A1, FMR1, B9D2, GNAL, PEX1, WDR11, MAPT, PSAT1, UBA5, GPR161, KRAS, FOXC1, DEAF1, GJA1, MTPAP, USP18, FXN, DGCR6, RANBP2, TMEM216, ZC3H11A, VCP, POMT1, AGRN, FUS, DAAM2, BMPR1A, SAMD12, GRM1, COL13A1, FMN2, CHMP2B, DMRT3, TRMT1, VHL, FBP1, SOX11, RLIM, D2HGDH, LIMK1, PEX2, FRMD4A, NNT, CYP7B1, SHROOM4, ZNF91, CDH23, POMGNT1, MTOR, ATN1, PEX6, KLC2, SPTLC1, NDUFS7, KARS1, DNAJC13, NPRL3, ERCC6, ATXN1, CCDC88C, ATXN3, TBCE, TREX1, HEPACAM, FLNA, DDR2, MFAP5, PEX10, STAT5B, LITAF, BAG3, ARL6IP1, SCN8A, DCTN1, COL4A1, SLC25A22, NGF, ERBB4, MLXIPL, EXT2, PIK3C2A, GABRA3, PEX7, GAN, TSR2, GJB1, GLRX5, TIMM8A, DPP6, NGLY1, SLC6A8, COX7B, NAGS, SCN1B, FBN1, SLC4A1, PPP3CA, CC2D2A, LIFR, NEFL, ASCL1, AIFM1, PLA2G6, KIF14, IBA57, LAMA2, PCYT1A, MYF6, SDHAF1, GABRG2, KCTD7, MSH6, MEN1, SLC33A1, ADAM19, BMP4, PPARGC1A, GLG1, MYH3, EPRS1, PRRT2, TCF4, CDKN2A, BICD2, ADAR, TCTN3, SCN2A, CNPY3, ARSB, SNRPB, MICAL1, KISS1R, TUBB4B, SNCB, SLC25A20, HIC1, CSF1R, ANKRD11, ARL6IP5, MPV17, RB1, SPG7, GLI3, GBA1, CDKN1B, FAT2, SOX3, FKRP, AIMP1, SPG11, INPP5E, GABRD, CRKL, B9D1, TTR, GFPT1, EGR2, NSD2, CASQ1, PRKAR1B, SDHA, KCNA1, TARDBP, CLN6, ANO10, DPYD, SDHD, FARS2, SOX10, TTLL7, HIRA, CPLX1, MPLKIP, DES, DCX, ACAD9, ADCY5, GPHN, GIGYF2, HSPG2, RTN2, ERBB3, LAMB1, SCO2, COX20, TGIF1, CDKN2B, HINT1, SC5D, C3, LRPPRC, SDHC, KCNT1, FANCB, GRIK3, TPM3, DGCR2, FBXO38, JPT1, TREM2, ERLIN2, DMXL2, CEP290, TWNK, CNDP1, SLC5A11, SOD1, TM2D3, HK1, CACNA1D, CTSF, ABAT, CSPP1, RAF1, ASIC1, TCF3, MACROD2

Column: final_pnc_supptables_bhad142.xlsx-Table_S14-Unnamed_7
Caption: HumanHap550 Genotyping BeadChip v1.1, Illumina HumanHap550 Genotyping BeadChip v3, and the Affymetrix AxiomExpress platform (**Supplementary Table 1**)  Click here for additional data file
Genes (441): HTT, IL12A, AMPD2, AKT2, MYB, FIP1L1, GNPTAB, RAF1, ATP6V0A1, SETX, TSHR, CLN6, JAK2, IFRD1, GK, SCO2, ACTB, TMEM127, LRRC7, CKAP2L, LEP, NEFH, CC2D2A, CYP46A1, ATP6V1A, AP4E1, GDAP1, AP4B1, POLG, AMER1, VLDLR, KRT5, COCH, CCR1, FARS2, GPR158, DCC, ADAMTSL1, SYT2, TSEN54, GIGYF2, SLC6A8, PICALM, SMARCB1, NFASC, ABCA1, LIPT2, VPS13A, PSAP, SLC39A14, NEFL, ATXN7, GBA1, NF1, IBA57, PHGDH, DNAJC3, GPSM2, GDF5, PLP1, FXN, GCDH, DNAI1, PEX6, CSPP1, RANBP2, GALNS, IFT27, RET, PIK3CA, MAN2B1, COX15, PEX14, CDKN1C, DACT1, FLCN, PAFAH1B1, SCN9A, MAGEL2, JMJD1C, ASPNAT, GJC2, TMEM138, ERBB2, IFIH1, MED28, ABAT, ASXL1, MAG, ZSWIM6, CDKN2B, DNAJC19, TLE1, NEDD4L, B4GALNT1, TCEAL4, FKTN, IRF5, GABRG2, PCED1B, TYROBP, SOX5, CDKN1B, CACNA1E, KCTD7, ARFGEF2, LIPT1, KMO, HARS1, PNKP, WAS, CD200, ORAI1, TUBB4A, IGHMBP2, CCDC88C, GABRB3, FLVCR1, LEPR, CPAP, AK9, ABCA7, KDM5B, DNM1L, IL1B, MFN2, MED12, GAN, SMO, OPALIN, DAO, GCH1, PCYT1A, TCTN3, PMS2, CTU2, TGIF1, CAMTA1, MAFB, TBCE, GABRA1, TNNT2, FIG4, NSD2, GCLC, MLXIPL, PSAT1, AR, ATP5PB, UBE3A, MAK, SQSTM1, TMEM106B, HYOU1, PIGN, GBA2, EIF3F, VPS11, KCNA1, AIFM1, ZFYVE26, CACNB4, POMGNT1, ERF, RNASEH2C, LONP1, ITPR1, GJA1, SLC1A3, SLC25A1, TUBB3, BSCL2, CASQ1, SYNJ1, TAF1, PRNP, SOX11, SEMA3E, SLC25A22, DNM1, RAB18, EFHC1, FA2H, ANXA1, DES, CEP290, PRRT2, PDGFRA, SCN11A, CTSH, TLE4, ACOT7, NEK1, ABCB6, DPAGT1, THRA, NTN1, TPP2, WNT3, CEP135, TSR2, NPHP1, DTL, LDLRAP1, CSTB, LAGE3, BPTF, MECP2, TRAPPC11, HDAC8, CHCHD10, WFS1, FKRP, SDHA, DMRT3, GABRD, APP, TGFBR1, ADAR, GLDN, CDKL5, GTF2E2, ACY1, PDGFB, PRICKLE1, DGCR6, KCNQ2, CREBBP, ATG12, PLA2G6, CTSF, CACNA1A, USP8, PRKAR1B, CACNA1D, SAMD9L, PIGA, TPM3, WDR11, HADHB, CAMTA2, ZNF365, GNAS, ADGRG1, ERCC2, UBTF, POMC, PPARGC1A, MRPL33, AIP, TGFBR2, DNAJC13, RNF113A, CDH23, MAX, FLNC, ABLIM1, FBXO38, SGCE, BMP2, WHRN, NDUFB11, MTOR, CP, PLEKHG4, D2HGDH, TARDBP, OPA3, GRN, TMEM67, ACTA1, GJB1, KCND3, APC, KIF1B, MGST1, MYO9A, PIGP, ALS2, JPH3, SCP2, ERCC1, NKIRAS2, MYF6, SCN1A, ATP2A2, HMGCL, RNASEH2A, C5orf24, COL6A1, B9D2, KCNJ2, GAD1, COG2, RARS1, SDHAF1, TGFBR3, CHD1, SLC29A3, YWHAG, PANK2, ABHD2, RBBP8, MPZ, PRKAR1A, TIMM8A, ERBB4, RREB1, PEX10, SH3TC2, CYP2U1, BCKDHA, EPRS1, HESX1, KDM1A, SLC9A1, FRMD4A, AGTPBP1, FGF1, SPTLC2, PUF60, SNCAIP, RNF182, GUF1, FAM135A, TWNK, LDB3, KIF1C, ACYP1, NDUFB8, SDHB, ZNG1B, CYP27A1, RTN2, RELN, GCK, TMEM216, VRK1, FLI1, GTF2I, DNAL4, UBA5, LRAT, NUP133, TCF4, SOX10, SOX9, ACTR2, FGF8, KMT2B, SMC3, ZNHIT3, PMS1, LOX, KY, NGLY1, THAP1, KRAS, ARSA, ABCB7, SDHD, NDUFA13, MYH3, NLRC4, NUDCD3, DAG1, AARS1, SPG7, HRAS, MAPT, NDUFS2, NR1H3, NEUROD6, GPKOW, GTF2H5, PRX, MARS2, CTBP1, PTS, HINT1, TACO1, SAMD8, PRPF31, SMC1A, ABI2, PLAA, HPSE2, NADK2, P2RY11, CLN8, TF, B3GALT6, GPHN, NBN, SLC12A6, SLC20A2, MRE11, SNX10, PPP2R2B, GPR161, PRKCG, ELN, CDKN2A, VAMP1, ARHGEF12, ASCL1, CHMP2B, KMT2C, RORA, SLC13A5, LGI1, NCAPD3, ATP13A2, PSEN1, TBP, MPDZ, TPI1, AZIN1, MYH7, PDE6D, TK2, AOX1, LRPPRC, THY1, ST3GAL5, CACNA1G, COL6A3, CRIPT, SHANK3, ALDH18A1, TREX1, TET2, NUP62, CTNNB1, PTCH1, FTL, KCNQ3, MYCN, SETD2, WWOX, SMN1
